Paper: PMC6954254
Source: Rummagene, which extracts columns of genes from supplementary tables. Genes are given as human symbols even where the study used another organism, and not in the table's order.

Column: 41598_2019_56874_MOESM1_ESM.docx-1-Monoclonal_antibodies
Caption: were transferred to culture bottles of 25 cm2, preincubated with 25-vitamin D (Sigma-Aldrich CAT: **1**)  Supplementary Information
Genes (5): CD14, CYP24A1, CYP27A1, TLR4, VDR

Column: 41598_2019_Article_56874.nxml--Unnamed_0
Caption: and MCP-1 in monocytes incubated with uremic serum when compared to healthy serum (Table **2**)  Expression of TLR-4, ROS, VDR, CYP27, CYP24, IL-6, TNF-α, IL-10, cathelicidin, MCP-1 and NF- κBHSExpression (MIF)TLR4ROSVDRCYP27CYP24Cytokines (pg/mL)IL-6TNF-αIL-10CATHELICIDINMCP-1NF- κB (%)
Genes (9): CCL2, CYP24A1, CYP27A1, IL10, IL6, MAP3K14, ROS1, TLR4, VDR
